Paper: PMC5665907
Source: Rummagene, which extracts columns of genes from supplementary tables. Genes are given as human symbols even where the study used another organism, and not in the table's order.

Column: 41467_2017_1459_MOESM3_ESM.xlsx-Sheet1-Gene
Caption: closest miRNA target site (accessibility of G vs. A) (Fig. 6c, see Supplementary Data **1**)  Supplementary Data 1
Genes (133): PLEKHA2 TIPE1 SLC9A7 INPP5B KRIT1 SSH1 GGA2 DCAF16 AHR ZC3H12D MRTO4 SERBP1 CLN8 CBFA2T2 DESI1 MMACHC TRMT2B QPCTL PRXL2A PHAX CENPL CITED2 HAUS2 SPN TAF8 SNX1 SLC17A5 SLC12A6 GSTCD METTL16 ORAI2 GNE GBP4 TMEM192 BRCA2 FAABTP ZBTB24 GINS4 IFNAR2 SMYD4 NICN1 TFDP2 ICMT RBBP9 VPS53 RNF115 FOXRED2 METTL2B RINL RNF125 F11R TRIM65 GOLGA3 TXNDC15 CCNYL1 NMNAT1 XPNPEP3 ATM SIRAL2 IKZF3 METTL8 SLC35E1 KNL1 DHTKD1 SLC35E2B FAM20B POLR1B TMT1A EEF2K RIC8B DNAJC24 VHL GSR SF3B3 MRPL52 MTR SYT11 TATDN3 ZNF587 MRI1 ADAM19 UBXN7 APOL6 POLH KLHL6 KIF3A ACOX1 STEEP1 COX18 NOL9 MDM4 H6PD APAF1 BPNT1 CTSS STK4 TMEM106A OSGEPL1 PGPEP1 PPIA ZYG11B L2HGDH PRR11 PEX26 PHACTR4 PEX2 LNPK SLC35D4 APOBEC3F GINS1 SLC25A45 DHODH MPHOSPH8 JAK3 SH3BP2 GATD1 ZNF841 GJC1 RPL13 ZNF431 ZNF776 CWF19L1 SYNRG GTF2H3 SMIM14 KIF1C ZNF264 APOL1 PSPH SEC16A IRAK4 TEP1 MAGT1
